Paper: PMC6003036
Gene lists read by software from the paper's tables and supplementary files (Rummagene). Names were converted to human gene symbols, whatever the organism studied; row order is not kept.

Column: 13023_2018_Article_826.nxml--Subtype
Genes (9): AMPD2, CHMP1A, PCLO, RARS2, SEPSECS, TBC1D23, TOE1, TSEN54, VRK1
